Source: Rummagene, which extracts columns of genes from supplementary tables. Genes are given as human symbols even where the study used another organism, and not in the table's order.

Genes (11): CASP3 CCNA2 CCND2 CDC25A CDK4 CDKN1A EIF4E GADD45A MAGI3 MYC PCNA
Column: 12943_2022_1622_MOESM1_ESM.doc-2-MAGI3
Caption: Additional file 1: Table S1. The sequences of siRNA. Table S2. The gene sets of GSEA. Table S3. The sequence of primers. Table S4. The primary antibodies for western blot, CoIP and IHC. (doc 92KB)

Paper: PMC9306183
